Source: Rummagene, which extracts columns of genes from supplementary tables. Genes are given as human symbols even where the study used another organism, and not in the table's order.

Genes (5): DDX17, POLD3, STXBP1, TP73, ZNF398
Column: iovs-67-1-55_s001.pdf-3-P65

Paper: PMC12859728
